Paper: PMC7919141
Source: Rummagene, which extracts columns of genes from supplementary tables. Genes are given as human symbols even where the study used another organism, and not in the table's order.

Column: NIHMS1599391-supplement-1599391_Supp_Tab5.docx-0-Unnamed_0
Caption: IL-1β, IL-10 and IL-8 and type I IFN responsive genes (IFITM1 and IFITM2) (Table S4–**5**)
Genes (6): BST2, IFI44, IFIT1, IFITM1, IFITM2, RSAD2
